Paper: PMC7941229 (part 1 of 2)
Gene lists read by software from the paper's tables and supplementary files (Rummagene). Names were converted to human gene symbols, whatever the organism studied; row order is not kept.

Column: CPR-54-e12979-s014.xlsx-S2_IMMUNE_VS_NONIMMUNE_DEGS-Supplementary_Table_S2
Caption: a total volume of 10 μL. Primer sequences are listed in Supporting Information Table **S1**  Tables S1–S9  Click here for additional data file
Genes (238): ACTG2 ADAM12 ADAMDEC1 ADCY8 ADCYAP1R1 ADH1B ADIPOQ AIM2 AKAP14 AMHR2 ANKRD22 ARID3C ASPN ASTN1 ATP1A2 BRINP2 C1QA C1QB CACNG6 CAPN6 CAPSL CCL11 CCL13 CCL18 CCL19 CCL21 CCL5 CCL7 CCND2 CD1A CD1C CD1E CD2 CD3D CD3E CD48 CD69 CD70 CD8A CDC20B CDHR4 CFAP100 CFAP144 CFAP210 CFAP73 CFD CLDN19 CLEC10A CLEC4E CLXN COL10A1 COL11A1 COL2A1 COL3A1 COL5A2 COL6A6 COL8A1 COL9A3 COLEC11 CPA3 CRYGB CRYGC CST7 CTLA4 CTSK CTSW CXCL10 CXCL11 CXCL13 CXCL9 CXCR3 CXCR6 CYP24A1 CYP2W1 CYTL1 DAW1 DDX25 DIO2 DNAAF1 DNAI1 DNAI3 DPT DPYSL5 DRC1 ECEL1 EDN3 EEF1A2 EMILIN3 ENKUR ENPP3 EPYC EVI2A FABP4 FAM216B FAP FASLG FBN3 FCGR2B FCN1 FDCSP FGF17 FGF19 FGF3 FMO2 FN1 FOXN4 FYB1 GATA5 GBP5 GDF10 GFRA3 GJB2 GJB7 GLI1 GNLY GPC3 GPM6A GPR141 GPR171 GPR183 GPR84 GREM1 GZMA GZMB GZMH GZMK GZMM HLA-C HLA-DQA1 HMGA2 IDO1 IGDCC3 IGF2BP1 IGFL2 IGLL5 IL21R IL2RB IL2RG IL7R IMPG2 INHBA IRF4 ITGA11 ITGBL1 JCHAIN JPH4 KCNIP1 KIRREL2 KLRB1 KLRK1 KRT16 LEFTY2 LILRB4 LRP4 LRRC15 LUM LY6H LYZ MARCO MMP1 MMP11 MMP13 MMP9 MORN5 MS4A8 MZB1 NKAIN4 NKG7 NNMT NTM ODAD2 OMD P2RY10 PDCD1LG2 PLA2G2D PLAU PLN PNMT POSTN PRAP1 PRF1 PTPRC RHOH RHOXF1 ROPN1L RSPH4A RXRG S100A12 S100A7 S100A8 S100A9 SALL1 SCG2 SERPINE1 SFRP2 SFRP4 SH2D1A SIRPG SLAMF6 SLAMF7 SLAMF8 SNX20 SOX11 SOX3 SP5 SPAG6 SPOCK3 SULT1C4 SVEP1 TBX1 TDO2 TEKT1 TEKT4 THBS2 TIMD4 TLR8 TMEM158 TMEM190 TMEM59L TMSB15A TNFAIP6 TNFRSF17 TNFRSF18 TNNT2 TNNT3 TOX3 TUBB2B VCAM1 VCAN VSTM2B VWA3A VWC2 WDR38 WSCD2 ZBBX ZCCHC12 ZNF423 ZNF683

Column: CPR-54-e12979-s014.xlsx-S4_IMMUNE-SUBTYPE-CLASSIFIER-Supplementary_Table_S4
Caption: a total volume of 10 μL. Primer sequences are listed in Supporting Information Table **S1**  Tables S1–S9  Click here for additional data file
Genes (1756): AAMDC AARD ABHD11 ABHD14B ABHD3 ABI3 ABRACL ACADM ACADS ACADVL ACAT1 ACAT2 ACOT13 ACOT9 ACP2 ACP3 ACP5 ACSL5 ACSS2 ACTR3 ACYP1 ADAM15 ADAMDEC1 ADAT3 ADCK2 ADK ADORA3 AGFG2 AGPAT2 AGTRAP AIFM1 AIG1 AIM2 AIP AK2 AKR1A1 ALDH2 ALDH3B2 ALDOA ALG3 ALG5 ALG6 ALG8 ALKBH7 ALOX5AP ALYREF AMN AMZ2 ANAPC10 ANAPC11 ANKRD2 ANKRD22 ANKRD9 ANPEP ANTKMT ANXA7 AOAH AP1B1 AP1M2 AP2S1 APOBEC3A APOBEC3D APOBEC3G APOBEC3H APOC1 APOC2 APOE APOL1 APOL2 APOL3 APOL6 APOO APRT APTX ARF5 ARF6 ARFGEF3 ARHGAP4 ARHGDIA ARHGEF39 ARL2 ARL6IP1 ARPC1A ARPC1B ARPC3 ARPC4 ARPC5L ARRB2 ARRDC2 ARSA ASCC2 ASF1B ASL ASNS ASS1 ATAD2 ATG3 ATOX1 ATP5F1A ATP5F1C ATP5F1D ATP5F1E ATP5IF1 ATP5MC1 ATP5MC2 ATP5MC3 ATP5MF ATP5MG ATP5MK ATP5PB ATP5PD ATP5PF ATP5PO ATP6AP1 ATP6V0B ATP6V0C ATP6V0E1 ATP6V1E1 ATP6V1F ATP8B1 ATPAF1 AUP1 AURKA AURKB B2M B3GALNT1 B3GNT3 B4GALT1 BABAM1 BACE2 BAD BAG1 BAIAP2L2 BANF1 BATF BATF2 BAZ1A BBOX1 BCAP29 BCAP31 BCAS2 BCAT2 BCL10 BCL11A BCL2L12 BCL2L14 BCL3 BCL7C BDH1 BET1 BID BIK BIRC3 BIRC5 BLNK BLOC1S1 BLVRA BLVRB BNIP1 BOLA1 BOLA3 BRCC3 BRI3 BRIX1 BRK1 BRMS1 BSPRY BST1 BST2 BTC BTG3 BTN3A1 BTN3A2 BTN3A3 BUD31 C1GALT1C1 C1QA C1QB C1QBP C1QC C3 CA12 CALCOCO2 CALHM6 CALM2 CAMTA1 CAPG CAPNS1 CAPZA1 CAPZB CARD16 CARD6 CARD9 CARHSP1 CASP1 CASP4 CBR1 CBR3 CBY1 CCDC107 CCDC137 CCDC167 CCDC28A CCDC47 CCDC85B CCL2 CCL20 CCL28 CCL5 CCL7 CCL8 CCN6 CCNA2 CCNB1 CCNB2 CCND3 CCNQ CCT5 CD151 CD247 CD27 CD274 CD300C CD33 CD38 CD3D CD3G CD40 CD47 CD48 CD52 CD55 CD58 CD59 CD63 CD69 CD7 CD72 CD74 CD79A CD81 CD82 CD83 CD8A CD9 CDC20 CDC25C CDC42 CDC42EP4 CDC45 CDCA3 CDCP1 CDK1 CDK16 CDK2AP2 CDK5 CDKN2A CDKN2B CDKN2C CDKN2D CDKN3 CDR2L CDT1 CEACAM1 CEBPB CEBPD CENPA CENPE CENPM CENPW CEP55 CEP70 CEPT1 CFL1 CFLAR CHCHD1 CHCHD10 CHCHD2 CHCHD5 CHI3L1 CHI3L2 CHMP2A CHMP5 CHODL CHPT1 CIAO2A CIAO2B CIB1 CIITA CILK1 CIMAP1B CINP CISD1 CISD2 CISD3 CISH CKLF CKS2 CLDN10 CLDN3 CLDN4 CLDN7 CLEC4E CLGN CLN3 CLNS1A CLPP CLPSL1 CLTA CLTB CMC1 CMC2 CMPK1 CMPK2 CMTM8 CNDP2 CNFN CNIH1 CNIH4 COA3 COA4 COA6 COMMD1 COMMD3 COMMD4 COMMD7 COMMD8 COMMD9 COMT COMTD1 COPE COPS6 COPS9 COQ2 CORO1B COX14 COX16 COX17 COX4I1 COX5A COX5B COX6B1 COX6C COX7A2 COX7B COX8A CP CPNE2 CPPED1 CRABP2 CRB3 CREB3 CRELD2 CRIP1 CRYZ CSF1 CSTA CSTB CT45A5 CTBS CTLA4 CTSA CTSB CTSC CTSD CTSH CTSL CTSS CTSW CTU1 CUTA CXCL1 CXCL10 CXCL11 CXCL13 CXCL16 CXCL17 CXCL2 CXCL3 CXCL8 CXCL9 CXCR3 CXCR6 CYB561D2 CYB5R1 CYB5R4 CYBA CYC1 CYCS CYP2J2 CYP4X1 CYRIB CYSTM1 DAD1 DAPL1 DAPP1 DBI DCK DCTN3 DCTPP1 DCUN1D5 DCXR DDIT3 DDO DDRGK1 DDX39A DDX60 DDX60L DECR1 DEF6 DEFB1 DENND2D DEPDC1 DERA DESI1 DGCR6L DHCR24 DHRS1 DHRS3 DHX58 DIO1 DNAJA1 DNAJC15 DNAJC30 DNAJC8 DNASE2 DNPEP DOK5 DPM3 DPP7 DPY30 DRAM2 DRAP1 DRG1 DTX2 DTX3L DUS1L DUSP10 DUSP23 DYNLRB1 DYNLT1 E2F2 E2F8 EAF2 EBAG9 EBP ECE2 ECH1 ECHDC1 ECHDC3 ECI1 ECT2 EDARADD EDF1 EEF1E1 EFHD2 EFNA1 EIF2B3 EIF3I EIF3K EIF4A3 EIF4E3 EIF4EBP1 EIF4EBP3 EIF5A EIF6 ELF3 ELMO1 ELMO3 ELOB ELOVL1 ELOVL3 ELOVL7 ELP4 ELP5 EMC2 EMC3 EMC7 EMC9 EMD ENDOG ENO1 ENOPH1 ENOSF1 ENSA EPHX3 EPHX4 EPSTI1 ERBB3 ERH ERO1A ERP44 ESRRA ETFA ETFB ETHE1 ETV7 EVA1C EXOC3L4 EXOSC4 EXOSC5 EYA2 EZR F12 FAAH2 FAM162A FAM177A1 FAM3A FAM50A FAM89B FARSA FASLG FASTK FAU FBP1 FBXO4 FBXO6 FCER1G FCHO1 FDFT1 FDPS FDX2 FGD2 FHL2 FIBP FIS1 FKBP2 FKBP5 FLOT2 FLT3LG FMR1 FNBP1 FOLR1 FOXD3 FPGT FRK FTH1 FTL FUCA1 FUCA2 FUNDC1 FUNDC2 FUT2 GABARAP GABARAPL2 GABRE GADD45A GADD45G GADD45GIP1 GALE GALK1 GALNT3 GAPDH GAS2L1 GBA1 GBP1 GBP2 GBP3 GBP4 GBP5 GCH1 GCLM GEMIN2 GET3 GFUS GIMAP2 GINS2 GJA3 GJB1 GLA GLDN GLIPR2 GLRX GLRX2 GLRX5 GLYATL2 GMDS GNB2 GNG5 GNG5B GNGT2 GNLY GOLPH3L GOLT1A GPBAR1 GPR141 GPR157 GPR171 GPR65 GPR82 GPRC5C GPSM2 GPX1 GPX3 GPX4 GRAMD2B GRHPR GRK6 GRN GRPEL1 GRSF1 GSDMD GSKIP GSTK1 GSTO1 GSTP1 GSTT1 GSTZ1 GTF2A2 GTF2B GTF2H5 GTF3A GUCY1B1 GUK1 GYG1 GZMA GZMB GZMH GZMM H2AJ H2AX H2AZ1 H2BC5 H3-5 HACD4 HACL2 HADH HAMP HAX1 HCCS HCST HDDC3 HDHD3 HEBP2 HERC5 HERC6 HERPUD1 HIBADH HID1 HIGD1A HIGD2A HINT1 HINT2 HLA-A HLA-B HLA-C HLA-DQA1 HLA-DQB1 HLA-DRA HLA-DRB1 HLA-DRB5 HMG20B HMGB2 HMGCL HMMR HNMT HOXB2 HOXB7 HOXD1 HOXD8 HPRT1 HPSE HSBP1L1 HSD17B10 HSD17B11 HSD3B7 HSPA1B HSPB1 HSPE1 HTATIP2 HTR3A IAH1 ICAM3 IDH2 IDH3G IDI1 IDO1 IER3IP1 IFI16 IFI27 IFI27L1 IFI27L2 IFI35 IFI44 IFI44L IFI6 IFIH1 IFIT1 IFIT2 IFIT3 IFIT5 IFITM1 IFITM3 IFNAR2 IFNGR1 IFNGR2 IFRD1 IFT25 IKBKE IL12A IL12RB1 IL15 IL15RA IL18 IL18BP IL1RN IL2RG IL32 IL4I1 IL6R ILDR1 IMP4 IMPA2 INO80C INPP5K INSIG1 INTS4 IQGAP1 IQGAP3 IRAK1 IRAK2 IRF1 IRF2 IRF3 IRF4 IRF5 IRF7 ISG15 ISG20 ISOC2 ITGAE ITGB3BP ITGB7 ITPA JAGN1 JAK2 JCHAIN JOSD2 JPT1 JSRP1 JTB KAT2B KCND2 KCNE3 KIF18A KIF20A KIF2C KIF4A KLHDC7B KLHL35 KLK10 KLK11 KLK7 KLK8 KLRB1 KLRK1 KRT16 KRT19 KRT7 KRTCAP2 KRTCAP3 KYNU LACTB LACTB2 LAG3 LAGE3 LAMP2 LAMP3 LAMTOR1 LAMTOR2 LAMTOR4 LAMTOR5 LAP3 LAT2 LCK LCN2 LDHA LDHD LDLR LGALS3 LGALS3BP LGALS9 LGMN LILRA5 LIPA LMAN2 LMO4 LPAR5 LPCAT4 LPXN LRG1 LRP8 LRR1 LRRC55 LSM10 LSM3 LSM4 LSM6 LSM7 LY6E LY75 LY86 LYL1 LYN LYRM1 LYSET LYSMD2 MACROD1 MAD2L1 MAD2L1BP MAGIX MAGOH MAGOHB MALSU1 MANF MAP1LC3A MAP3K13 MAP3K6 MAPK13 MARCHF2 MASTL MAT2B MB MBD2 MCAT MCL1 MCM5 MCRIP2 MCTS1 MCUB MCUR1 MDH2 ME2 MEA1 MED10 MED11 MED19 MED30 MELK MESP1 MESP2 METTL23 METTL27 MFN1 MFSD1 MFSD12 MGMT MGST1 MGST2 MIA2 MIER1 MIF4GD MKNK1 MKNK2 MLX MMD MMP9 MND1 MOB3C MOCOS MPC1 MPC2 MPLKIP MPP1 MPP7 MPV17L2 MREG MRPL1 MRPL11 MRPL12 MRPL13 MRPL14 MRPL15 MRPL16 MRPL17 MRPL18 MRPL2 MRPL21 MRPL22 MRPL23 MRPL24 MRPL27 MRPL32 MRPL33 MRPL34 MRPL36 MRPL37 MRPL4 MRPL40 MRPL41 MRPL47 MRPL48 MRPL49 MRPL51 MRPL52 MRPL54 MRPL55 MRPL57 MRPL58 MRPS11 MRPS12 MRPS15 MRPS17 MRPS18A MRPS18C MRPS21 MRPS23 MRPS24 MRPS30 MRPS33 MRPS34 MRPS6 MRPS7 MRTO4 MSMO1 MSRB1 MSRB2 MST1R MT1A MT1E MT1F MT1G MT1M MT1X MT2A MTCH2 MTCP1 MTERF3 MTFP1 MTFR2 MTHFD1L MTHFD2 MTM1 MTX2 MUC1 MVD MVP MX1 MX2 MXD3 MYB MYD88 MYL12A MYL12B MYL5 MYL6 MYO7A MZB1 MZT2A MZT2B NAA10 NAA38 NADSYN1 NAGA NAMPT NANS NAPA NARS2 NAXE NCEH1 NCK1 NCOA7 NDC80 NDUFA1 NDUFA11 NDUFA12 NDUFA2 NDUFA3 NDUFA6 NDUFA7 NDUFA8 NDUFA9 NDUFAB1 NDUFAF3 NDUFAF4 NDUFAF6 NDUFB1 NDUFB10 NDUFB11 NDUFB2 NDUFB3 NDUFB5 NDUFB6 NDUFB7 NDUFB9 NDUFC1 NDUFC2 NDUFS3 NDUFS6 NDUFS7 NDUFS8 NDUFV1 NDUFV3 NECTIN4 NEDD8 NEMP2 NENF NFKB1 NFKBIA NFKBIB NFKBIE NFU1 NGDN NGLY1 NIBAN1 NINJ1 NIPSNAP2 NIPSNAP3A NIT2 NKG7 NLRC5 NMD3 NME1 NME1-NME2 NME3 NMI NMRK1 NOD2 NOL7 NOP10 NOP16 NOX4 NPC2 NQO1 NQO2 NR1H3 NR2C2AP NR3C1 NSDHL NSMCE2 NT5C NT5C3A NT5M NTAN1 NTAQ1 NTHL1 NTN4 NUB1 NUDCD2 NUDT1 NUDT14 NUDT2 NUDT22 NUDT5 NUDT8 NUF2 NUP85 NUP88 NUPR1 NUPR2 NUSAP1 NXT2 OAS1 OAS2 OAS3 OASL OAZ1 OCIAD2 OGFRL1 OMA1 OPTN ORMDL2 OSBPL3 OSGIN1 OST4 OSTF1 OTULINL OXLD1 OXSM P2RX4 P2RY10 P2RY6 PA2G4 PAK6 PANX2 PARK7 PARL PARP10 PARP12 PARP14 PARP3 PARP9 PARVB PAX9 PBK PCBD1 PCCB PCGF5 PCK1 PCK2 PCLAF PCNA PCTP PCYT2 PDCD1 PDCD10 PDCD5 PDCD6 PDE4B PDE4C PDHA1 PDZD11 PDZK1IP1 PEF1 PELI2 PERP PET100 PEX10 PEX16 PFDN2 PFDN4 PFDN5 PFKP PFN1 PGLS PGM1 PGP PHB1 PHF11 PHKG2 PHLDA2 PHPT1 PI3 PIGR PIGX PIGZ PILRA PIM2 PIM3 PIP4K2A PIR PITX1 PKIB PKM PKMYT1 PLA2G2D PLAAT1 PLAAT3 PLAAT4 PLD4 PLEK2 PLEKHF1 PLEKHF2 PLGRKT PLK1 PLOD2 PLP2 PLS1 PLSCR1 PMAIP1 PMF1 PMM1 PMVK PNKD PNPLA4 PNRC1 PNRC2 POC1A POLD4 POLE4 POLR2F POLR2G POLR2H POLR2I POLR2J POLR2K POLR2L POLR3K POMP POP4 POP5 POP7 POU2F3 PPA1 PPA2 PPIB PPIF PPIH PPM1N PPP1CA PPP1CB PPP1R16A PPP1R35 PPP1R3G PPP2CA PPP4C PRADC1 PRDX1 PRDX4 PRDX5 PRELID1 PRF1 PRKAG2 PRKCI PRPS2 PRR13 PRR15L PRRG2 PRRG4 PRSS16 PRXL2C PSENEN PSMA1 PSMA3 PSMA4 PSMA5 PSMA6 PSMA7 PSMB1 PSMB10 PSMB2 PSMB3 PSMB4 PSMB5 PSMB6 PSMB7 PSMC2 PSMC3 PSMC5 PSMD12 PSMD14 PSMD4 PSMD8 PSME1 PSME2 PSMG1 PSMG3 PSMG4 PSTPIP2 PTER PTGES2 PTK6 PTP4A2 PTPMT1 PTPN6 PTPN7 PTPRCAP PTRH2 PTS PTTG1 PTTG2 PUM3 PUSL1 PYCARD PYCR3 R3HDM4 RAB12 RAB20 RAB25 RAB27A RAB27B RAB32 RAB40B RAB4B RAB9A RABAC1 RABGGTB RAD23A RAD51 RANBP1 RAP2B RAP2C RASGEF1A RASL11A RASSF9 RBBP7 RBBP8 RBMX2 RCC1 RCE1 REEP4 REEP5 RELA RELB RENBP RER1 REXO2 RFXANK RGS10 RGS18 RHBDD3 RHBDF2 RHOC RHOD RHOG RHOV RHPN2 RIDA RIGI RILP RIPK2 RIPK3 RMI2 RNASE1 RNASE2 RNASEH2A RNASEH2C RNASET2 RNF113A RNF114 RNF126 RNF167 RNF181 RNF19B RNF213 RNF217 RNF7 ROMO1 RPA2 RPA3 RPL17 RPL18A RPL22L1 RPL27 RPL28 RPL34 RPL35 RPL35A RPL36 RPL36AL RPL38 RPL39 RPL39L RPLP2 RPP25L RPS11 RPS13 RPS14 RPS15 RPS16 RPS19 RPS19BP1 RPS21 RPS27L RPS29 RPS3 RPS6KA1 RPUSD3 RRAS RRM2 RRP7A RSAD2 RSU1 RTCA RTL8A RTN2 RTP4 RUFY4 RUSC1 S100A1 S100A11 S100A13 S100A14 S100A16 S100A2 S100A5 S100A6 S100A7 S100A8 S100A9 SAA1 SAA4 SAC3D1 SACK1F SAMD9 SAMD9L SAMHD1 SAP18 SAR1B SAT1 SAYSD1 SC5D SCAMP3 SCAND1 SCIMP SCNM1 SCO2 SCP2 SCPEP1 SDC4 SDCBP SDCBP2 SDF2L1 SDHAF1 SDHAF2 SDHAF3 SDHB SDR16C5 SDS SDSL SEC11C SEC61B SEC61G SECTM1 SELENBP1 SELENOF SELENOK SELENOS SELENOT SELENOW SEMA4A SEPTIN1 SERF2 SERINC2 SERP1 SERPINA3 SERPINB1 SF3B5 SF3B6 SFN SFT2D1 SGMS1 SGO1 SH2D1A SH2D2A SH2D4A SH3BGRL3 SHCBP1 SHISA5 SIGIRR SIGLEC14 SIGLEC7 SIGLEC8 SIL1 SIRPG SIRT6 SIT1 SIVA1 SKA1 SKAP1 SLA2 SLAMF7 SLBP SLC10A3 SLC13A2 SLC15A2 SLC15A3 SLC18B1 SLC19A3 SLC1A5 SLC25A1 SLC25A10 SLC25A11 SLC25A19 SLC25A28 SLC25A33 SLC25A35 SLC25A5 SLC27A5 SLC28A3 SLC35B1 SLC35F2 SLC37A1 SLC39A11 SLC39A3 SLC41A2 SLC43A3 SLC48A1 SLC50A1 SLC66A3 SLC67A1 SLIRP SLPI SMARCD2 SMC1B SMIM26 SMTNL1 SNAPIN SNCG SNF8 SNRNP25 SNRPB SNRPC SNRPD2 SNRPD3 SNU13 SNX10 SNX6 SOAT1 SOCS1 SOD1 SOD2 SOX15 SP100 SP110 SPC24 SPCS1 SPECC1 SPINT2 SPPL2A SPR SPTSSA SQOR SQSTM1 SRA1 SRD5A3 SRI SRPRB SS18L2 SSBP1 SSNA1 SSR2 SSR4 SSU72 ST6GALNAC4 STAP2 STAT1 STAT5A STC1 STEAP1 STOML2 STRA8 STX8 STXBP2 STXBP6 STYK1 STYXL1 SUB1 SUCLG1 SUCLG2 SUMO2 SUPT4H1 SURF1 SUSD3 SUSD4 SUV39H1 SVBP SVIP SYCE3 SYNGR2 SYNGR3 TACC3 TACO1 TACSTD2 TAF10 TAF12 TAF13 TAGLN2 TALDO1 TAPBPL TAX1BP3 TBC1D10A TBC1D7 TC2N TCIRG1 TCTA TDP2 TDRD7 TEX264 TFAP2A TFEB TFEC TFPT TFRC THAP7 THEMIS2 THOC7 THOP1 TIFA TIMD4 TIMM10 TIMM13 TIMM17A TIMM17B TIMM23 TIMM8B TIMM9 TIMMDC1 TIPE2 TJP3 TK1 TLCD1 TLR3 TM4SF1 TMC5 TMCO4 TMEM126A TMEM126B TMEM134 TMEM141 TMEM147 TMEM14A TMEM14B TMEM14C TMEM150B TMEM160 TMEM165 TMEM171 TMEM179B TMEM187 TMEM208 TMEM219 TMEM222 TMEM223 TMEM229B TMEM238 TMEM50A TMEM51 TMEM52 TMEM53 TMEM54 TMEM59 TMEM60 TMEM62 TMEM70 TMEM87B TMEM92 TMOD1 TMPRSS4 TMSB10 TMSB4X TMT1B TMUB1 TMX1 TNFAIP2 TNFAIP8 TNFRSF11A TNFRSF14 TNFRSF17 TNFRSF18 TNFRSF4 TNFSF10 TNFSF13 TNFSF13B TNK1 TOMM22 TP53I13 TPD52 TPD52L1 TPI1 TRABD TRADD TRAF3IP3 TRAPPC1 TRAPPC3 TRAPPC6A TREM2 TREX1 TRIM14 TRIM21 TRIM22 TRIM38 TRIM47 TRIM69 TRIP13 TRMT112 TRNAU1AP TRPM2 TRPS1 TRPT1 TSC22D4 TSEN34 TSEN54 TSLIG3C TSPAN12 TSPAN15 TSPO TST TSTD1 TTC39A TTC39B TTF2 TTLL12 TUBA4A TUBG1 TWF2 TXN TXN2 TXNDC17 TXNDC9 TXNL1 TXNL4B TYMP TYMS TYROBP UBA1 UBA52 UBA7 UBALD2 UBB UBE2A UBE2B UBE2C UBE2E1 UBE2J2 UBE2L6 UBE2T UBL4A UBL5 UCHL3 UCP2 UGT8 UNC93B1 UPP1 UQCC5 UQCR10 UQCR11 UQCRH UQCRQ UROD USP14 USP18 USP25 USP28 USP35 UXT VAMP8 VAV3 VBP1 VDAC2 VMO1 VMP1 VNN1 VNN2 VPREB3 VPS28 VPS29 VPS72 VRK1 VTCN1 VWA5A WARS1 WASHC3 WBP2 WDR45B WDR83OS WFDC2 WTAP XAF1 XBP1 XDH YDJC YIF1A YIPF1 YJU2 YWHAH ZBP1 ZC3H12A ZCCHC17 ZDHHC12 ZDHHC24 ZMAT5 ZMYND15 ZNF267 ZNF296 ZNF524 ZNF683 ZNF688 ZNF774 ZNF787 ZNFX1 ZNHIT1 ZNHIT2 ZNRD2 ZNRF2 ZP3

Column: CPR-54-e12979-s014.xlsx-S4_IMMUNE-SUBTYPE-CLASSIFIER-Unnamed_3
Caption: a total volume of 10 μL. Primer sequences are listed in Supporting Information Table **S1**  Tables S1–S9  Click here for additional data file
Genes (1250): A2M A4GALT ABCA1 ABCA2 ABCC3 ABHD2 ABL1 ABLIM2 ABR ACAP3 ACKR1 ACSL1 ACTA2 ACTB ACTG2 ACTN1 ACVRL1 ADAM12 ADAM19 ADAM9 ADAMTS1 ADAMTS10 ADAMTS12 ADAMTS14 ADAMTS16 ADAMTS2 ADAMTS4 ADAMTS5 ADAMTS7 ADAMTSL4 ADAMTSL5 ADARB1 ADCY7 ADCY9 ADGRA2 ADGRB1 ADGRE2 ADGRF5 ADGRG1 ADGRL4 ADH1B ADIPOQ ADM2 ADO ADRA1B ADRA2A AEBP1 AFAP1 AHNAK AHNAK2 AKAP13 AKNA AKT3 ALDH1A3 ALDH1B1 ALDH1L2 AMIGO2 AMOTL1 AMOTL2 AMPD3 ANGPTL2 ANKRD1 ANKRD50 ANOS1 ANTXR1 ANTXR2 ANXA2 ANXA6 AOC3 AP5B1 APBB1 APBB2 APCDD1L APLNR APOD APOLD1 AQP1 ARHGAP18 ARHGAP23 ARHGAP24 ARHGAP28 ARHGAP31 ARHGAP35 ARHGEF10 ARHGEF15 ARHGEF6 ARID3A ARID5B ARL15 ARRB1 ARRDC4 ARSB ARSI ARSJ ASPN ASTN2 ATOSB ATP10A ATP10D ATP11A ATP2A3 ATP6V1B2 AVPR1A AVPR2 AXL B3GNT7 B3GNT9 BAG3 BAHCC1 BARX1 BASP1 BCAR1 BCHE BCL6B BDKRB2 BEND6 BGN BHLHE40 BICC1 BICD2 BMP1 BMP2 BMP4 BNC1 BOK BTBD19 C1QTNF1 C1QTNF3 C1QTNF6 C1QTNF7 C1R C1S C5AR1 CACNA1H CACNG4 CADM3 CALB2 CALD1 CALU CAMK2N1 CAMSAP1 CARD11 CASK CASS4 CAV2 CAVIN1 CAVIN3 CBX6 CBX7 CCDC69 CCDC80 CCL11 CCL13 CCL19 CCL21 CCN1 CCN2 CCN4 CCR7 CD1A CD1C CD1E CD207 CD209 CD248 CD276 CD300E CD302 CD34 CD36 CD93 CDC42BPB CDC42EP1 CDC42EP2 CDC42EP3 CDH11 CDH5 CDK14 CDK5R1 CDKN1A CDR2 CELF2 CEMIP CEMIP2 CERCAM CERK CFD CFH CH25H CHN1 CHPF CHRD CHRNA1 CHST11 CHST15 CHSY1 CHSY3 CILP CILP2 CLDN11 CLDN5 CLEC10A CLEC12A CLEC14A CLEC2B CLIC3 CLIC4 CLIP2 CLMP CLN8 CLSTN2 CMIP CMKLR1 CMKLR2 CMTM3 CMTM4 CNN1 CNN2 CNOT12 CNRIP1 CNTN1 CNTNAP1 COBLL1 COL10A1 COL11A1 COL12A1 COL14A1 COL15A1 COL16A1 COL1A1 COL1A2 COL22A1 COL3A1 COL4A1 COL4A2 COL5A1 COL5A2 COL5A3 COL6A1 COL6A2 COL6A3 COL6A6 COL8A1 COL8A2 COLEC12 COMP COPZ2 CORO1C COTL1 COX7A1 CPA3 CPEB4 CPED1 CPQ CPZ CRB2 CREB3L1 CREB3L2 CRISPLD2 CSDC2 CSF2RB CSGALNACT2 CSPG4 CSRNP1 CTHRC1 CTIF CTSK CTSO CTSZ CX3CL1 CXCL12 CXCL14 CYB5R3 CYGB CYP1B1 CYP26A1 CYP7B1 CYRIA CYS1 CYTH3 DAAM2 DAB2 DAB2IP DACT1 DACT3 DAPK1 DAPK3 DCBLD1 DCHS1 DCN DDIT4L DDR2 DENND3 DES DGCR2 DGKA DHRS9 DIO2 DIP2C DIPK1A DIRAS1 DKK2 DLC1 DLG4 DNM1 DOCK11 DOCK4 DOCK6 DPT DPYSL2 DPYSL3 DRAM1 DSE DSEL DST DUSP1 DUSP3 DUSP4 DUSP5 DUSP7 DUSP8 DYSF EBF1 ECM1 ECM2 ECSCR EDA2R EDEM1 EDIL3 EDNRA EEF1A2 EFEMP1 EFEMP2 EFNB2 EGFL7 EGR1 EGR2 EGR3 EHBP1L1 EHD2 EIF5A2 ELFN1 ELK3 ELL2 ELN EMB EMCN EMILIN1 EMP1 ENC1 ENG ENOX1 ENPEP ENPP1 ENTPD1 ENTPD4 ENTPD7 ENTREP2 EOGT EPAS1 EPB41L3 EPDR1 EPHA2 EPHA4 EPHB2 EPHB3 EPPK1 EPYC ERG ERN1 ERRFI1 ESAM ETS1 ETV1 EVC EXOC3L2 EXTL1 F13A1 F2R F3 FABP4 FADS2 FAM107B FAM114A1 FAM180A FAM20C FAM43A FAM78A FAP FAS FAT1 FBLIM1 FBLN1 FBLN2 FBLN5 FBLN7 FBN1 FBXL22 FBXL7 FCER1A FCMR FCN1 FDCSP FERMT2 FEZ1 FGD6 FGF1 FGF18 FHIP2B FHL3 FHOD3 FIBCD1 FIBIN FILIP1L FKBP10 FKBP14 FKBP7 FLI1 FLNA FLNC FLRT2 FLT1 FLT4 FLVCR2 FMO1 FN1 FNDC1 FNDC4 FNIP2 FOLR2 FOS FOSB FOSL1 FOSL2 FOXF1 FOXF2 FOXK1 FOXN3 FOXO1 FOXP1 FOXQ1 FPR1 FRMD6 FRY FSCN2 FSTL1 FSTL3 FZD1 GAB3 GADD45B GALNT1 GALNT10 GALNT5 GAPT GAS1 GAS7 GASK1B GBGT1 GDPD5 GEM GFOD1 GFPT2 GGT5 GHR GIMAP8 GIPC3 GJA1 GJB2 GJC1 GLI3 GLIPR1 GLIS2 GLT8D2 GNA12 GNG11 GNG2 GNG7 GOLGA2 GPC1 GPD1 GPNMB GPR107 GPR153 GPR176 GPR4 GPR68 GPR87 GPRC5A GPRIN1 GPRIN3 GPX8 GRAMD4 GREM1 GRK5 GRP GUCY1A1 GXYLT2 GYPC HAND2 HAPLN1 HAPLN3 HAS2 HBA1 HBA2 HBB HBEGF HEG1 HEPH HEYL HHIPL1 HIC1 HIVEP3 HLX HMCN1 HOPX HRH1 HSD17B6 HSPA12B HSPA2 HSPB7 HSPB8 HSPG2 HTRA1 HTRA3 HYCC1 IBSP ICAM1 ID3 IFFO1 IFFO2 IGDCC4 IGF1 IGFBP3 IGFBP4 IGFBP5 IGFBP7 IGFL2 IGIP IKBIP IL10 IL16 IL17RA IL18R1 IL1RAP IL2RA IL33 IL6 IL6ST IL7R INF2 INHBA INMT INPP4B INPP5A INPP5F IQCJ-SCHIP1 IQSEC1 IRAG1 IRAK3 IRS2 ISLR ISM1 ITGA1 ITGA11 ITGA2 ITGA3 ITGA4 ITGA5 ITGAV ITGB1 ITGB4 ITGB5 ITGBL1 ITIH5 ITPRIP ITPRIPL2 JAK3 JAM3 JAML JMJD1C JPH2 KANK2 KANK3 KANK4 KCNAB2 KCNE4 KCNMB1 KCTD10 KCTD12 KCTD17 KDELR3 KDR KHDRBS3 KIAA0513 KIAA0930 KIF13B KIF26A KIF26B KIFC3 KLF10 KLF13 KLF2 KLF4 KLF6 KLF7 KLF9 KLHL30 KLHL6 KLK6 KRT17 KRT80 L1CAM LACC1 LAMA4 LAMB1 LAMC2 LAPTM4B LARGE1 LATS2 LBH LDB2 LDLRAD4 LFNG LGI2 LHFPL6 LIF LIMA1 LIMK2 LIPE LIX1L LMF1 LMNA LMO7 LMOD1 LMTK3 LOX LOXL1 LOXL2 LOXL4 LPAR1 LPCAT2 LPL LRCH1 LRP1 LRP12 LRRC15 LRRC32 LRRC4C LRRC8A LRRC8C LRRN4 LRRN4CL LSAMP LTBP2 LUM LUZP1 LXN LY6D LYVE1 LZTS1 MACF1 MAF MAFB MAFF MAMDC2 MAML2 MAN1A1 MAN1C1 MAN2A1 MAP1A MAP3K3 MAP3K5 MAP4K4 MAPK11 MAPK12 MAPRE2 MARCKS MARCO MARVELD1 MATN3 MCAM MCC MCF2L MDFIC MEDAG MEF2C MEGF6 MEGF8 MEIS3 MFAP4 MFAP5 MFGE8 MFHAS1 MGAT1 MGAT4A MGAT5 MGP MICAL1 MICAL2 MICALL2 MINDY2 MITF MLXIP MME MMP1 MMP11 MMP13 MMP14 MMP19 MMP2 MMP23B MN1 MOB3A MPRIP MRAS MRC2 MRGPRF MRTFA MSC MSRB3 MTSS2 MTUS1 MUC5B MXRA5 MXRA7 MXRA8 MYADM MYCT1 MYH11 MYH14 MYH9 MYL9 MYLK MYO1B MYO1C MYO1D MYO1E MYO5A MYOF NAAA NACC2 NALF1 NAV1 NBL1 NCCRP1 NCOR2 NCS1 NDN NDST1 NEDD4 NEK6 NES NEXN NFATC1 NFATC2 NIBAN2 NID1 NID2 NIPA1 NKD2 NKX3-2 NLGN2 NLGN4X NLRP3 NOTCH1 NOVA2 NPAS2 NPTXR NR1D1 NR2F1 NR4A1 NR4A3 NRBF2 NRK NRP1 NRP2 NT5E NTM NTNG2 NUAK1 OGN OLFM1 OLFML1 OLFML2A OLFML2B OLFML3 OMD ORAI2 OSBPL5 OSR2 OSTM1 P3H1 P3H2 P3H3 P3H4 P4HA2 P4HA3 PADI2 PAG1 PALLD PAMR1 PAPSS2 PARM1 PARVA PBX3 PCDH1 PCDH12 PCDH18 PCDH7 PCDHA12 PCDHGA12 PCDHGA2 PCDHGA6 PCDHGB4 PCDHGB7 PCDHGC3 PCOLCE PCOLCE2 PCSK5 PCSK7 PDE1B PDE4A PDE4D PDE9A PDGFB PDGFC PDGFD PDGFRA PDGFRB PDGFRL PDLIM2 PDLIM3 PDLIM5 PDLIM7 PDPN PDXK PDZRN3 PEAK1 PER1 PER3 PGF PHETA1 PHETA2 PHLDB1 PHLDB2 PI4KA PICALM PID1 PIEZO1 PIK3CD PIM1 PIP5K1C PKD2 PLA2G2A PLA2G7 PLA2R1 PLAC9 PLAU PLBD2 PLCD3 PLCG2 PLEC PLIN1 PLIN3 PLIN4 PLK2 PLK3 PLN PLOD1 PLPP1 PLPPR2 PLPPR4 PLS3 PLVAP PLXDC1 PLXDC2 PLXNA1 PLXNB2 PLXNB3 PLXNC1 PLXND1 PMEPA1 PMP22 PODN PODNL1 POFUT4 POGLUT2 POSTN POU2F2 PPFIBP1 PPL PPM1F PPP1R12B PPP1R13L PPP1R15A PPP1R3B PPP3CC PPP6R2 PRAG1 PRDM1 PREX1 PRG4 PRICKLE1 PRICKLE2 PRKCA PRKCB PRKCH PRKD1 PRKG1 PROCR PRRX1 PSD3 PSTPIP1 PTGER2 PTGER3 PTGER4 PTGES PTGFRN PTGIR PTGIS PTPRD PTPRE PTPRJ PTPRU PTTG1IP PVR PXDN PXN RAB11FIP1 RAB11FIP5 RAB31 RAB3IL1 RAB8B RAI1 RAI14 RAMP3 RAPGEF1 RAPH1 RARRES2 RASA3 RASD2 RASGRF2 RASGRP4 RASL12 RASSF2 RASSF4 RBFOX2 RCAN1 RCAN2 RCN3 RECK REEP3 RFLNA RFLNB RGCC RGS16 RGS2 RGS3 RGS4 RGS5 RHBDF1 RHOB RHOBTB2 RHOBTB3 RHOJ RIN1 RIN2 RIN3 RIPOR1 RNASEL RND3 RNF144A RNF152 ROBO4 ROR2 RRM2B RTN1 RUBCNL RUNX1 RUNX2 RUSC2 RXRA S1PR1 SACK1H SALL4 SAMD4A SASH1 SBF1 SBNO2 SCARF1 SCARF2 SCD SCEL SCG2 SCT SCUBE2 SDC1 SDC2 SEC16A SEC23A SEC24D SELP SEMA3C SEMA3D SEMA3G SEMA5A SEMA6B SEMA7A SEPTIN11 SEPTIN4 SEPTIN8 SERPINE1 SERPINF1 SERPINH1 SETD7 SFMBT2 SFRP2 SFRP4 SFXN3 SGCD SGK1 SGMS2 SGPP1 SH2B3 SH2D3C SH3BP2 SH3D19 SH3PXD2A SH3PXD2B SH3RF3 SH3TC1 SHANK3 SHC1 SHC2 SHISA2 SHROOM4 SIGLEC10 SIK1 SIPA1L2 SIRPA SIRPB2 SKAP2 SKI SLC12A4 SLC12A8 SLC16A3 SLC17A9 SLC20A1 SLC24A3 SLC2A3 SLC36A1 SLC38A12 SLC39A13 SLC46A3 SLC49A3 SLC6A6 SLC9A9 SLCO2B1 SLIT2 SMAD7 SMAP2 SMARCA2 SMIM3 SMOC2 SMPD1 SMPDL3A SMTN SNAI1 SNAI2 SNED1 SNX18 SNX33 SNX8 SOCS3 SORBS1 SORBS3 SORCS2 SPARC SPARCL1 SPHK1 SPN SPNS2 SPOCK2 SPON2 SPRED1 SPRY4 SPSB1 SPTBN2 SRPX SRPX2 SSC5D ST3GAL1 STARD13 STARD8 STEAP4 STK10 STX2 SULF1 SULF2 SUN2 SURF4 SUSD1 SUSD5 SUSD6 SVEP1 SVIL SYDE1 SYNGR1 SYNM SYNPO SYNPO2 SYT7 SYT8 SYTL2 SYTL4 TACC1 TAFA5 TAGLN TAMALIN TANC2 TBC1D2 TBC1D2B TBXA2R TCEAL7 TCF4 TDO2 TEF TEK TENM3 TENT5A TEP1 TGFB1 TGFB1I1 TGFB3 TGFBI TGFBR1 TGFBR2 TGM2 THBD THBS1 THBS2 THY1 TICAM1 TIE1 TIMP2 TIMP3 TINAGL1 TIPE3 TLE4 TLN1 TMBIM1 TMC6 TMEM119 TMEM130 TMEM132A TMEM158 TMEM176A TMEM176B TMEM184B TMEM200A TMEM204 TMEM255B TMEM45A TMOD2 TNC TNFAIP3 TNFAIP6 TNFRSF10D TNFRSF12A TNFRSF9 TNFSF12 TNFSF4 TNFSF9 TNNI2 TNS1 TNS2 TNS3 TNS4 TOM1 TOM1L2 TOR4A TP53INP2 TPBG TPM1 TPM2 TPP1 TRAF1 TRAM2 TREM1 TRIB2 TRIM16 TRIM29 TSHZ2 TSHZ3 TSKU TSPAN18 TSPAN4 TSPAN5 TSPAN7 TSPAN9 TTYH3 TUBB3 TUBB6 TUBGCP6 TWIST1 TWIST2 UACA UAP1L1 UBE2QL1 UBL3 UNC5B VASH1 VASP VAT1 VAV2 VCAM1 VCAN VCL VDR VEGFC VGLL3 VIM VPS13B VSTM4 VWF WBP1L WDFY4 WDR81 WFS1 WHRN WIPF1 WIPI1 WNT4 WNT7A WNT7B WNT9A WWC2 WWC3 XYLT1 ZBTB47 ZCCHC24 ZEB1 ZEB2 ZFP36 ZHX3 ZMAT3 ZNF331 ZNF462 ZNF469 ZNF697
